Paper: PMC7592115
Gene lists read by software from the paper's tables and supplementary files (Rummagene). Names were converted to human gene symbols, whatever the organism studied; row order is not kept.

Column: NIHMS1638621-supplement-Supplementary_Material.docx-0-GENE
Caption: We selected a panel of 63 candidate SNPs (**Table S1**)
Genes (24): TXNRD1, CBS, GLRX, APEX1, NCAM1, GSTP1, DNMT3B, DNMT3A, CNNM2, MTHFR, PEMT, SLC19A1, SLCO1B1, DNMT1, HEMK2, MTHFD1, FADS1, PNP, MTR, CHDH, PRDX2, MTRR, GSTO1, GSTO2
